Paper: PMC12170156
Source: Rummagene, which extracts columns of genes from supplementary tables. Genes are given as human symbols even where the study used another organism, and not in the table's order.

Column: v1.xml-Table_1-Gene
Genes (35): EDN3, DIABLO, SYNE4, TJP2, TNC, MET, CISD2, HGF, CDC14A, COL9A3, SLC44A4, CCDC50, MSRB3, CD164, SLC26A5, COL4A6, TMTC2, CRYM, SERPINB6, MYO3A, EDNRB, WFS1, SLC17A8, ELMOD3, GJB3, TMEM132E, BDP1, LARS2, GJA1, P2RX2, CEACAM16, FOXI1, NARS2, ROR1, TBC1D24
